Source: Rummagene, which extracts columns of genes from supplementary tables. Genes are given as human symbols even where the study used another organism, and not in the table's order.

Genes (142): HSPA4 QSOX1 FBLN2 LGALS3 HDGF COL1A2 ANXA3 KARS1 PEBP1 AIMP1 NUCB2 TIMP1 NHERF1 CTHRC1 HSPA5 HMGB2 HSP90AB1 BGN ANXA2 VCAM1 MMP3 AEBP1 PFN1 APP SOD1 C3 OLFML2B PKM RNH1 DPP7 GSTO1 CLU CLIC1 ALDOA FBLN5 EMILIN1 IDE COL5A2 CTSD PDIA3 XDH PDIA4 CTSB ANXA6 GSTM1 COL1A1 HSP90B1 CALR CALU APOE NUCB1 PPIA COL6A1 PIGQ CFL1 CP PDAP1 THBS1 ECM1 HSP90AA1 LAMA4 TNC NAMPT CTSZ COL12A1 RNPEP CPE PTGIS SERPINE1 TXN GSN CAT HSPA8 DPYSL3 COL3A1 LGMN LTBP1 DCN SERPINH1 PNP S100A10 CTSL HMGB1 HDLBP LGALS1 IGFBP7 NID1 RBMXL1 NID2 RBMX THBS2 PLAA TIMP2 DCTN1 GNAS LAMC1 EFEMP1 B2M LAMB1 HSPD1 NUDCD2 CST3 FBLN1 HNRNPA2B1 PLTP MAN2A1 PDCD6IP ALAD TPT1 LAMA5 SERPINF1 COPA FN1 GSTM2 ALB CD109 PRKACA RPSA ANXA1 YBX1 DAG1 PXDN DBI CKB PDIA6 ARHGDIA GBA1 ANXA5 HEXB MMP2 CCDC80 LOX VWA5A COL5A1 ITIH2 SPARC ANXA4 FBN1 CAP1 CFH PCOLCE GLB1
Column: 13287_2023_3519_MOESM1_ESM.docx-2-Protein_Gene_symbol
Caption: 2nd-generation lentiviruses were produced in HEK293TN cells, concentrated, and biologically titrated in HT**1**  Additional file 1 Fig. S1: Lentiviruses enable efficient transgene delivery into primary cardiac fibroblasts. Fig. S2: Preliminary experiments for reprogramming factor selection. Fig. S3: GMTMy induces CM-specific protein expression. Fig. S4: Gating strategy used for flow cytometric analysis of cTnT protein expression. Fig. S5: Myh6/7 molecular beacons can be efficiently delivered into adherent cells and specifically label CMs. Fig. S6: Gene expression analyses using RNA sequencing and reverse transcription-quantitative PCR reveal similar expression patterns. Fig. S7: iCMP transplantation after myocardial infarction preserves left ventricular performance. Fig. S8: Explorative analysis of global transcriptome data for paracrine factors implicated in cardiac repair suggests a cardioprotective secretome for iCMPs. Table S1: Antibody details. Table S2: Reverse transcription-quantitative PCR primer sequences. Table S3 Proteins of the secretome (gene ontology term 0005576 “extracellular region”) of iCMPs and CFs as detected by mass spectrometry and their assignment to biological processes and cellular components related to cardiac repair

Paper: PMC10577947
